Paper: PMC13680624
Source: Rummagene, which extracts columns of genes from supplementary tables. Genes are given as human symbols even where the study used another organism, and not in the table's order.

Column: 41467_2026_77724_MOESM1_ESM.pdf-9-Target
Genes (11): MSX2, PITX2, NANOG, MSX1, TUBB3, ASCL1, SOX2, NGFR, SOX9, FOXD3, FOXC1

Column: 41467_2026_77724_MOESM1_ESM.pdf-11-Antibody_Target
Genes (8): AMY1A, SOX2, TJP1, BHLHA15, TUBB3, SOX9, SLC12A2, AQP5

Column: 41467_2026_77724_MOESM11_ESM.xlsx-Figure_S6-Unnamed_1
Genes (8): PITX1, GAD1, PITX2, FOXI3, LEF1, FST, TBX1, SOX2

Column: 41467_2026_77724_MOESM11_ESM.xlsx-Figure_S6-Unnamed_12; 41467_2026_77724_MOESM11_ESM.xlsx-Figure_S6-Unnamed_32
Genes (7): GAD1, SOX2, LEF1, PITX2, TBX1, FST, PITX1
